Paper: PMC3996932
Gene lists read by software from the paper's tables and supplementary files (Rummagene). Names were converted to human gene symbols, whatever the organism studied; row order is not kept.

Column: BMRI2014-512831.nxml--Affected_gene
Caption: feasible to model genetic cardiac disorders such as channelopathies and cardiomyopathies in vitro (see **Table 1**)  Summary of genetic cardiac disorders that have been modeled using hiPSC-derived cardiomyocytes, including drugs that have been testedKCNQ1KCNH2SCN5ACACNA1CRYR2CASQ2PTPN11TNTT2MYH7PKP2
Genes (9): PTPN11, PKP2, RYR2, KCNH2, MYH7, SCN5A, CASQ2, KCNQ1, CACNA1C
